Paper: PMC11754605 (part 1 of 3)
Gene lists read by software from the paper's tables and supplementary files (Rummagene). Names were converted to human gene symbols, whatever the organism studied; row order is not kept.

Column: 41467_2025_56327_MOESM1_ESM.pdf-2-Gene
Genes (5): PCNA, MSX1, MKI67, CCND1, CCNA2

Column: 41467_2025_56327_MOESM3_ESM.xlsx-R157F_vs_MSX1-Gene_id
Genes (1725): MAP1S, BGN, DPY19L4, SYCP2, INO80E, FEM1A, RNF208, LDHD, LCORL, GALNT16, IGFBP6, GGT7, POLE2, ARK2C, LRRN4CL, WTIP, ANTKMT, PLEKHA6, SNED1, GABRA2, PBXIP1, MMS22L, CLU, TMEM68, PHLDA3, VSIR, CCDC61, PIP5K1C, H1-4, MVB12A, ASPM, CIC, AMDHD2, DDRGK1, TPM2, ASS1, OGFR, NR1H2, ARHGEF5, OSBPL5, C11orf96, C1orf122, SESTD1, CTU2, ADA, GTPBP6, TRDMT1, ZNF319, POT1, NDUFS8, RNASEH2C, TMEM201, TCF3, ARL6IP4, IRF2BP1, GRIP2, INSYN1, MUC13, SLX1A, U2AF2, ZDHHC8, MMP24, KRR1, LOC122513141, FBXO45, BLVRB, COL18A1, TNFSF12, IL6ST, MCMDC2, KCTD17, CCDC167, VPS51, A4GALT, CDT1, JOSD2, MBOAT2, SCN2B, LIMD2, SLC19A2, TRIM47, CCN5, CFAP410, MICU3, CRIP2, WASHC4, KITLG, DOT1L, RB1CC1, CC2D1A, MICALL2, SFT2D3, POLD1, TBX2, SPINDOC, NOP53, HHLA1, PHPT1, GJC2, ZNF414, C4B, VASN, SIPA1, HIP1R, HSPB6, EIF3CL, SHOC2, LENG1, ECI1, FAM20C, NR2F6, FBXW5, CORO1A, PLTP, TMEM71, HSPBP1, RELB, BAHCC1, LTN1, FAM3A, SYDE1, PARP10, FOXD1, TM4SF18, RICTOR, ZFTRAF1, FAM43B, RRAD, TUBB3, EFNB1, PNPLA2, CDK3, INKA1, ZNF93, TEN1, NACC1, PGGHG, C1QL3, ACADS, ARHGEF18, JUN, NDUFA11, TMX3, GPRC5C, ZBTB41, PHETA1, FLT3LG, CPSF1, GPX1, ZNF688, GPHRA, TGM1, LRCH2, CORO1B, MAMSTR, ZNF257, MESP1, SLC75A1, RAB3IL1, TRAPPC5, BOK, SLC4A2, DPF1, NAPRT, LRRC4B, PRRT1, ZNF358, CTDSP1, FAM89B, CYBA, KIF14, ARPP19, SCARF2, MMP16, PPP1R37, CTU1, TSSC4, FLT4, ALG10B, ATAD3A, TAPBPL, MAGED4, CPZ, PCMTD1, KDM4B, ZNF324B, RALGAPA1, NCKAP5L, UBE2S, ALG6, PMS1, DENND1B, SH3BP1, MED16, HSPB7, CHTF18, RIMBP3B, COL5A3, NGFR, HMMR, NAGPA, GPSM1, KIFC2, STAM2, SREBF1, SLC43A2, PDLIM7, MMP3, PSME4, ZNF579, ZNF107, GATD3, TMTC3, TRMT10A, LRP3, ABCA2, OSGIN2, CUL5, B3GNT5, EOGT, ARL14EPL, CAPN1, ATG2A, GULP1, OBSCN, RBM14-RBM4, EHF, OGFOD2, RPS19, FIRRM, H2AX, ABHD17A, PRKAA2, CHRD, CLIP2, VPS37D, NDC1, SYNPO, ZNF524, BAD, EMC10, GAS6, CELSR3, PIDD1, POLD4, DYNC2I2, EPHB3, IL12RB1, SLC30A7, FBF1, HSPB1, G2E3, SLC10A3, MOB4, CYTH2, KANSL1L, MKNK2, AHDC1, PANX2, SCRIB, RELT, B3GALT4, NOSIP, MYL9, ATAD5, SSC5D, CAVIN3, NAIP, ADH1B, ISYNA1, ZNF644, ZNF91, CORO7, ZNF724, LRP5, NCBP2AS2, MTLN, BMP1, ADAM33, PLEKHG5, TMEM198, SPNS1, PIGB, LIG1, SSH3, EPHB6, AGPAT2, DAGLA, TRAPPC6A, EHD1, FDX2, ZNF280D, RIMOC1, CCDC85B, SCAMP4, MAP2K7, ESS2, FGF14, CRELD2, MSMO1, MIB2, CHLSN, NME3, IER5L, HOOK2, SLC45A1, ZNF580, NTNG2, DDIAS, JDP2, PITPNM1, ACD, SLX1B, ZBTB7B, ZNF467, CCDC102A, SHISA9, TXNDC16, C1QL1, XRN1, REEP3, CELF6, FOXF2, TAOK1, CNOT12, FKBP10, CACTIN, CARD10, DNAJC25-GNG10, PLEKHF1, RGS17, CIP2A, VMAC, ZNHIT1, PELI3, IDI1, GLIPR1L2, FGFBP3, NFKB2, RFNG, KPNA5, PPP1R3F, PODNL1, IL33, YJU2B, DCPH1, RABEP2, STYX, SLC25A22, EBF4, PPP2R3B, FAM174C, GMFB, CACNG6, INF2, CEND1, RCN3, ADAMTS14, ETFRF1, ALDH4A1, MDGA1, SGSM2, ZNF469, ZFYVE28, ADAMTS7, TUSC1, SAMD11, CAMK2N2, TNFRSF8, AK1, P3H4, TSPAN4, CCDC8, ITGA2, SHLD2, CHMP6, IGFBP2, MGMT, MRPS26, ZNF451, KCNG1, ABHD8, EML3, KDM6B, NPTX2, CXCL5, AP1S2, EDF1, ALDH3A1, KPNA3, NFATC4, RAVER1, SART1, TP53I13, TCEA2, TAF9B, NPAS1, ST6GALNAC5, NXT2, CUEDC2, ARVCF, FGF2, CTSD, LOC112694756, PLEKHA7, CEP170B, ADGRA2, ANK1, OR6C74, AXIN1, MLLT1, LZTS1, MOSPD3, KMT5C, PLCXD3, RTL8C, SCAF1, MAP2K2, ZNF85, TYK2, TELO2, FAAP100, NUBP2, MEIS3, PRR4, SH3GL1, COL4A1, GPR137C, TFAP4, PRKACB, UTP15, P2RY11, RPS9, RGPD3, ESM1, TBC1D10B, ARHGAP23, COL1A2, MTCL1, TNXB, KRABD3, CASTOR1, ST6GALNAC6, MZT2A, EXOC3L1, EVI2A, P4HTM, BMPR1B, NUDT16L1, RPL29, WDR90, YDJC, WNT7B, BRSK1, RHBDD3, NUPR1, ZMYM1, MCRIP1, CPXM1, DES, KRAS, PHF6, MMD, CIAO3, MZT2B, MAGED4B, SDK1, DNAJB9, DND1, SNX16, C18orf54, B9D2, PLS1, HDAC10, WDR18, MEGF6, CYB5R3, FOXP4, PLXND1, UHMK1, DCP2, ATP5F1D, CD320, ZC3H7B, SLC25A40, VTN, MAP3K11, FES, ALPL, ZNF680, C1QTNF1, MFAP4, NUDT22, TLE2, MMP24OS, COMTD1, SCN4B, ZNF654, UBALD1, HCN2, CDC34, ZDHHC17, IRF2BPL, JUNB, FAM171A2, SLC6A20, ITGA6, DEPDC1, DGKQ, GSDMD, SCRN2, HACD2, NYAP1, PIK3CA, ARFGAP1, CKB, CCDC22, F10, ANKRD24, CHPF, PNKP, OBSL1, CST6, ZNF92, RNF126, NHLRC4, AP5Z1, MORN1, LOXL2, SLC4A4, ZC3H3, CACNA2D1, POLR3G, ATAD3B, NUDT4B, SLC4A7, PLAC9, RALGPS2, ARSA, SLC25A45, PACSIN3, PCSK9, NAGLU, ALKBH7, CD248, E4F1, ZNF518A, RXFP1, SPDYE2B, HECTD2, MYPOP, FBRS, PKN1, PTP4A1, FSD1L, FANCB, RTN2, DHX37, ZNF443, PCBP4, MIER1, NOSTRIN, KNDC1, TTN, PIK3CB, ATP13A3, MRM1, LMOD1, TSR3, TMED7, IER5, PIN1, PLD3, NCOR2, DYNLT3, TSNARE1, DNLZ, MMP17, PYROXD1, FOXN2, EEF1D, NPDC1, CEP85L, GLI4, H2BC12, MPST, MLYCD, WDR24, DCBLD2, NPIPA8, UBLCP1, KRT10, DRAP1, FBXL4, CLEC11A, FAM135A, COL4A2, RPS6KA4, PRKCSH, MRPL53, ZDHHC2, BATF3, MMP28, CTDP1, AKT1S1, DGCR6L, MSC, PRSS53, NEK7, PTPN22, GJD3, NPHP4, RASA2, AGL, AJM1, PLEKHH3, AMN1, TAOK2, CAPN15, STEAP1, CDC42EP1, CEP290, TMEM132A, SYT14, NR0B1, MSLN, SASS6, DNAJB14, LCAT, FNDC10, OLFML2A, KIF17, DACT3, TEDC1, MVP, C5orf34, C2orf69, RPP21, SARS2, LAMA5, ZNF316, SLC4A3, GPR153, CDKN2A, COL6A1, ZNF707, FAM43A, TBC1D19, GCAT, KLF16, IRX5, MMP15, NTN3, JPH2, RFXANK, UBXN11, SKA3, NLGN3, NEURL1, SLC25A29, METRNL, SNTA1, EVA1B, TTK, MC1R, RPL36, GGA1, KATNAL1, TSPAN11, CRLF1, PLA2G6, SAMD1, SOD3, MAP9, ANGPT2, SF3A2, SPTBN2, BNIP2, MOSPD2, BBLN, MTMR7, ZNF213, ZNF703, PUSL1, PHLDA2, VPS13A, EMC6, MROH6, PRR5, FBXL15, TGFB1I1, XPO4, SH3TC1, ZNF324, ZNF675, PAK4, NCKAP1, PCGF5, CHIC1, CEBPB, TOR4A, NXN, TAGLN, ADAMTS8, ISLR, FZD9, SPOPL, ZGRF1, RO60, ABCD1, ZNF444, GSAP, SPEG, ZACN, DDIT4L, CBX4, FAAP20, ARL2, SGSH, ETNK1, CTIF, BICRA, DUS3L, CES4A, CAND2, ZNF219, NTN1, PIP5KL1, ZNF253, TRADD, ZNF708, PKIA, PHIP, PPP1R9B, MGAT5B, DEF6, TFPT, ACE, BTBD8, PKN3, FBXW9, PCOLCE, PKIG, EEF1A2, YPEL3, SLC25A36, MPG, RP2, LONP1, ASPSCR1, ADCY8, SPTBN5, SULF2, CGREF1, TNFRSF14, MRGPRF, CHST12, IFITM1, TCIRG1, EMILIN2, LMBRD2, NDUFS7, TRMT61A, TUBB2B, AGRN, SUCNR1, ABCC6, DOK1, WDR13, TMEM250, WHRN, PRLR, CYS1, RPS28, OXLD1, FUT2, ZC3H12A, FLNA, SMARCD3, PLA2G4B, TAF1C, SLC22A17, METRN, MTMR6, UBXN2B, GPM6B, USP53, LYNX1, ZNHIT2, TUBB2A, CREB3L1, CAVIN1, FAU, PDLIM4, HAUS6, ANAPC2, TSLIG3C, SEPTIN9, CBARP, ATP13A1, NT5C3A, MEGF8, SELENOI, BORCS6, SOCS3, TAF1D, SIRT6, GLIS1, TPGS1, TNPO1, PHRF1, SHARPIN, KIF20B, MINDY2, LYSMD3, EFCAB7, PRR7, MBD3, NAT14, SDF2L1, RLIG1, EXOSC4, HDAC7, KIF26B, SLC67A1, FKRP, IPMK, STARD10, TTLL7, EFHD2, RAB11B, SBF1, LRTOMT, CACFD1, PLEKHG4, MDK, VPS9D1, ERF, NMB, MIDN, SOX15, ICAM5, ZNF205, ZNF517, PRR14, TNK2, NDUFB7, ADAP1, ASAH2, BMI1, HS6ST1, ST8SIA4, ARHGAP45, CASKIN2, GRAMD1A, THAP2, CSNK1G2, TSPAN10, ZNF503, ZNF492, RMI1, MACROD1, NICOL1, GALK1, SAMTOR, KNL1, LRFN4, FSCN1, COL5A1, PARPBP, GGT1, NAGS, DBN1, B3GNT9, POLR2F, D2HGDH, POLRMT, HSPA1B, ZBTB33, DPM3, ZNF598, PIM3, ADIRF, PUS7L, PDLIM2, RGS14, REPIN1, NFKBIB, ZNF512B, PRR12, VWA1, ARL5A, APBA3, KRT7, TRPM4, TFPI, TPRN, CCDC106, KCNAB2, UBA6, PPDPF, TWIST2, SLC27A3, INO80B, PLEC, GGN, RBM42, HSPG2, CFAP97, CASZ1, PLIN3, EVL, HACL2, CCDC9, TENM2, SDR39U1, LRRC75B, ATP11C, ESRRB, CSE1L, TMEM156, L1CAM, PRX, CFAP119, IL4I1, LPAR3, TMED5, GALNS, IL11RA, EGR1, DCK, MAP1LC3A, ELOB, NSMF, FBRSL1, SEZ6L2, MXD4, ID3, GUK1, MAN1C1, TM4SF1, PANK3, TMEM121, HES4, ZNF430, CNN2, MIIP, PPL, KIAA1614, PCDHGC4, CRABP2, CITED4, JKAMP, GPC1, ID1, TMEM161B, SLC27A1, NT5C, TAMALIN, ABI3, CLASRP, EVI2B, ZNF668, GEN1, SPACA6, TFPI2, ZNF385A, AIM2, BCL3, ARL5B, C1QTNF5, AQP1, INTS1, BOC, FBLN2, FBXO2, TTYH3, PYCR3, RASSF7, MIF, FXYD1, SKIL, NGF, PRRT3, HHIPL1, ZFP41, ZNF837, THAP3, BCL9L, SORBS3, FCGRT, SPOUT1, IDUA, EXD3, C9orf72, DMPK, ADM2, DBP, MPND, RIF1, YIPF2, JMJD4, NR4A1, SPIRE2, MANEA, NOL12, ZC3H11D, SAMD10, SPON2, ANKRD23, ADAMTS13, KCNAB3, WNT11, SPHK2, HDGFL2, PARP15, SCAMP1, CDK18, RARA, TMEM204, HTRA3, ADAMTS15, CERCAM, TLNRD1, MTHFD2L, MAPK8IP1, PLXNB1, PLEKHA4, ZBTB12, RHOT2, PIANP, FAM234A, SLX9, TECPR1, ATP2A3, KPTN, DNAAF3, NUDT6, PTRH1, MICOS13, GPC2, STUB1, MAMDC4, ELN, SLITRK6, EME2, ACSL4, GDF5, SYN3, H2AJ, LIN9, ABHD5, PYROXD2, PYCR1, ULK1, CDRT4, SAC3D1, AQP3, C16orf86, FLRT3, TWIST1, HLA-A, PUS1, GTF2F1, COQ8B, ARID5A, ARHGEF1, B4GALNT4, IRX3, GOLT1B, GPR180, QTRT1, NHERF2, LRCH4, PTGIS, PAPOLG, SVIP, WDR81, SIRT1, SOCS1, RAPGEF6, MAP3K10, ARL6, RADIL, DDX49, TMC6, GPATCH11, OCEL1, HR, ARHGDIA, OSGIN1, STK11, ZNF513, P3H3, MRPL4, ADGRL4, IFNAR2-IL10RB, CILP2, BLM, HMG20B, NFAT5, TMEM244, PGLS, RASA4, FMC1, LTBP3, MST1, NECAB1, RPL18A, SECTM1, STRA6, DLX2, BST2, NCAPG, DPP7, ZNF575, SERPINB7, KLHDC7B, CEP170, APLP1, MAP3K14, PDF, TMEM276, PTGIR, LRRC40, PROB1, KIAA2013, CLUH, NDUFA13, SSBP4, EIF5A2, KLF2, GMIP, ALX4, LRRC45, NFKBIL1, WIZ, APCDD1, ADM, UBXN6, ADGRB2, BACC1, CRTC1, OLFM2, SGSM3, GAA, RAI1, RECQL4, BCKDHA, SLC38A2, SGO2, CASP8AP2, COL26A1, GATA2, PODN, SERTAD1, YOD1, ADAT3, VWA7, SH2B1, BTBD2, FGD1, ZBTB7A, ENDOG, MYO16, ERFE, PIGA, HCFC1R1, GNA13, NUTM2B, STRN, ACAP3, PPFIA3, OPLAH, RAB43, SIM2, ARL8B, METTL26, ARHGAP39, KIAA1586, PRKAR1B, MAP6D1, G6PD, RB1, GNPTG, RRAS, PCSK1N, UNC93B1, SPPL2B, RABL6, IGSF8, TGFBR3L, ZGPAT, ZNF254, EGFL7, TMEM134, NCAPH2, STARD4, FDXR, BOP1, ARHGEF16, IER2, SMC5, INPP4B, RASSF8, FAM53A, SULT1B1, ODAD4, SIPA1L3, FADD, RELL2, GRIN3B, TRMT2A, MAGEL2, LOXL1, C1GALT1, KAZALD1, MALSU1, TNIP2, UBE2D1, C16orf95, ROBO3, SEPTIN5, FLYWCH1, CTXN1, ARHGEF17, SLC16A7, ANKRD26, CREBRF, PHTF2, BRAT1, RESF1, SSNA1, ATOH8, LRPAP1, SLC39A4, AVPI1, DAPK3, CORO6, CSDC2, ELMO3, TRIP6, GPX4, OAZ1, YIF1B, COL6A2, CCDC24, GXYLT1, TMEM259, ZNF865, SULT1A3, SLC38A10, DMWD, FANCM, DMTN, CHCHD6, CNTN6, TONSL, A1BG, MSX1, CYSLTR1, HSPE1-MOB4, N4BP3, CEP131, PC, NPIPA6, B4GALT7, OSBPL8, SORCS2, MXRA8, MAFK, PPP1R26, JMJD7, CCDC68, PLCD3, SDF4, SLC2A4RG, RNPEPL1, ESRRA, FARSA, DEAF1, MROH1, SUZ12, DNA2, ZNF280C, BSG, SIX5, ITGA11, ABCA6, LTBP4, MRPL23, SDHAF1, ZFPM1, LSM7, TFEB, FBXL8, MYL5, ASPHD1, EFEMP2, HELZ2, TRIM46, UBTD1, ZNF787, POLR2J, GDF1, KIAA1755, DCUN1D1, PPP1R16A, ATP11B, PAQR3, MGAT1, ZNF770, RNH1, HNRNPA1L2, CCR10, ERO1B, JUND, MTFR2, LZTS3, KATNBL1, TNFRSF6B, TMEM47, GLS, HES7, SC5D, SLC33A2, RBPJ, ZNF681, ZNF581, SNPH, RAB11FIP2, INAFM1, CCDC40, PSD, RUVBL2, FBXL16, LRFN1, PRAF2, ZNF43, SCNN1D, DBF4, C12orf56, CAPN10, ELFN1, MRPS12, SEMA3B, HOMER3, FSIP2, INPP5E, C3, DOHH, SPATA2L, REEP2, NUCB1, NUMBL, SLC25A6, SAMD14, CSPG4, LMTK3, RIMBP3, TBC1D3D, CENPE, KIF7, CXADR, NACAD, LOC114841035, GLIS2, KIF26A, COPS2, GRIK5, C12orf57, ADAMTSL4, MOB1A, KIF18A, TMEM161A, OTUD6B, PTPRS, RILP, SPATC1L, TGDS, AURKAIP1, SELENOM, SLC26A1, HSD11B1L, TSPO, HSPA1A, NEIL1, MORC3, MZT1, MCTP1, RBCK1, ARHGAP5, ZNF428, ACOD1, RPS6KA6, TIMM13, TBKBP1, DAPK2, PRRT2, FAM131C, LAPTM5, CPLANE2, CHST7, LMF2, GIPC1, DVL1, LMNA, RFX1, COPE, RTKN2, GK, ARHGAP33, RABAC1, PTBP3, LIAT1, LIN7C, MMP13, LZTS2, MRC2, NOG, LYPLA1, ZDHHC21, LRWD1, EGLN2, ENPP4, MIER3, SSR4, ADAMTS2, C19orf25, FBXL3, PKP3, NBEAL1, CD7, ZFYVE16, SLC2A13, MEX3D, CENPB, BCAM, TNRC18, LENG8, H1-10, TK1, ZNF670, FUOM, COL1A1, GAS2L1, ZNF480, IL13RA2, DNPH1, TEAD4, APBA2, MSI1, AEBP1, SCAND1, ZNF446, LRP1, STEAP2, SHANK3, TMEM102, EEF2, NPIPA5, CCDC12, REXO1, KCNJ12, ZNF148, PCDHB2, GADD45GIP1, PHOSPHO1, PIK3R2, NEDD1, GNB1L, AMIGO3, DPYSL4, CBX8, HLA-C, JMJD1C, GIN1, HLA-F, FKBP8, STAG2, MVD, CCDC124, SACS, PLXNB2, EPN1, JMJD8, CNTD1, MARCHF1, PALM, RPUSD1, PPP1R12C, ISOC2, FRAT1, PTCD1, MIS18BP1, EPHB4, CACNG4, EVI5L, VPS28, SPSB3, SHF, ALS2CL, HAGHL, STK26, DEPDC4, FAIM2, ZNF593, FAM199X, IL34, EMILIN1, SERPINH1, ZNF730, TIGD5, MRPL41, PNPLA6, FAHD2B, SP140, ARHGEF19, YJU2, PTAR1, NKAIN3, VSTM2L, CCDC57, ARMC5, MTSS2, CCDC74A, ORC5, PTGER1, CA11, LRRC58, EPS8L1, SACK1H, PER1, MOB1B, C2orf81, CDC42EP2, NAPB, PSMB10, C1orf167, MNT, APC2, TENT5B, TBC1D3G, NDOR1, CHORDC1, PLAC8L1, NIBAN2, PKD1, RPL13, IKBKG, ZNF138, PRRX2, POPDC3, COL7A1, CLPP, SBNO2, PEX11G, C1orf159, RFK, CCHCR1, SYNGR3, ZNF775, TWF1, TMEM86B, STC1, NFIX, ZNF678, PALD1, ZBTB32, RASA4B, PGM2L1, MRPL28, LRRC8C, TBC1D10A, GNA11, CHERP, LIME1, ZNF292, DUSP8, BCAR1, LENG9, ZNF362, TRAPPC6B, MIGA2, PTOV1, NAA30, HAPLN3, FAR1, CNOT6, POP7, TSPOAP1, MUC1, PWWP2B, FBXL19, PACS2, CASR, GPER1, SH2B2, FBXO46, TMEM160, MAP3K6, TMUB1, SAMD9, ZNF273, TSC22D4, RAB27B, COL16A1, MAP7D1, VILL, RITA1, CTDSPL2, DDAH2, FLYWCH2, TMEM106B, ZC3H12C, CUEDC1, IRF3, COL3A1, ZNF493, ZSWIM9, SPRED1, ALDH3B1, ROGDI, ISG15, CPTP, RPS15, RAB11FIP3, DDI2, ALDH16A1, CDC42EP5, TNNT1, CEBPD, MYO15B, TMCC2, RAB40C, C2, TMEM141, CIMAP1B, EPS8L2, SOX12, JAK3, ACBD4, ROM1, CD74, PLCD1, BARX1, TGFB1, TMED6, RRBP1, VAMP4, TBC1D2, PPP1R35, HLTF, PIERCE2, ZNF768, IRF7, EEA1, SDSL, ADAMTS10, FAM76B, THEM6, RGPD4, EIF3G, ZNF267, TRMT13, TEDC2, BRCA2, C21orf91, RGPD8, NUDT18, WDR83, EXOC5, STMN3, STK32C, TRPA1, PPP1R13L, PEX39, LMF1, FOXD2, KLHL28, PKN2, COL8A2, PKMYT1, BBC3, HIC1, PFKL, NAB2, CD36, PHLDB3, C8orf82, RIN1, ZNF100, PPAN-P2RY11, ENKD1, MGRN1, CAPS, SMIM13, POLR2E, CROCC, USP12, UBE2W, PPP6R1, GALNT18, CDR2L, RGMA, ANKRD12, ZFP36, ZNF628, PTMS, ZNF714, EPOP, CASD1, NCLN, SEMA6D, ZNF771, LHFPL5, RMDN2, PCSK4, RAMP1, LOC728392, ARHGEF10L, CFL2, DUS4L-BCAP29, NELFA, MAPK8IP3

Column: 41467_2025_56327_MOESM3_ESM.xlsx-R157F_vs_MSX1-Gene_name
Genes (1729): ZNF316, NPIPA5, TRMT10A, GSDMD, GADD45GIP1, IL34, IL13RA2, ADAT3, CDC42EP2, C4B, CDR2L, SHLD2, HECTD2, BOK, FAM43B, CYB5R3, CAPS, MAMSTR, STK32C, ASAH2, APCDD1, CPXM1, NUDT6, RAB43, NBL1, SARS2, KLHDC7B, LOXL1, ULK1, CHRD, MBOAT2, MAP9, ANKRD24, ZMYM1, GLI4, ARHGAP5, TTN, PTGIS, PRRT2, NPDC1, MED16, IRF2BPL, ZBTB7B, RPS9, ZNF273, ZBTB32, APLP1, HAUS6, MMP24, CACNG6, PRKAA2, PTGIR, ZNF775, MMP15, ARL6IP4, MXRA8, SEMA6D, BACC1, LAPTM5, PIP5KL1, PHTF2, HHLA1, GMIP, NUTM2B, MRPL23, FGF14, PALD1, CEND1, DENND1B, CFAP97, LRPAP1, RFNG, PUS7L, KPTN, EVI2A, UBE2S, ZDHHC8, NCAPG, PIK3CA, GTPBP6, PDLIM2, TMEM250, WNT11, KITLG, FBLN2, BLM, IDI1, GMFB, KRR1, GATD3, GAA, COL3A1, EFEMP2, GLIS2, EXOC3L1, LRP5, ARL5B, ACE, GPC1, CFL2, PTPRS, FBXO2, OSBPL5, FBXL15, TUBB3, HACL2, RMDN2, NR1H2, H1-10, SPRED1, CCDC22, CCDC74A, NFKBIL1, ZNF91, ISOC2, DPF1, B3GNT5, PAQR3, LRP3, CNTD1, ZNF707, IL33, POLR3G, CUEDC1, NR2F6, ZNF451, CFAP119, ABCA6, NFATC4, ADAM33, SNTA1, OBSL1, MOB1A, CEP290, TCF3, MMP28, SREBF1, CUL5, ESRRB, CCDC85B, ACD, PPP1R16A, JUNB, PRR4, PTGER1, ARHGEF16, IRX3, ARHGEF1, SPON2, AXIN1, OSGIN1, IPMK, B3GNT9, TWIST2, B3GALT4, CLEC11A, ZBTB12, EML3, ATP11B, EVI5L, FBXL19, RHOT2, PMS1, BMI1, JOSD2, FAM20C, EVI2B, FLT3LG, EMILIN1, PROB1, ADM2, CHERP, MTSS2, KIAA1755, INPP4B, OGFR, RP2, TRIM46, C2, NUMBL, POLR2F, EXD3, BAHCC1, STC1, DBP, FAAP100, CEP170, NEIL1, PHRF1, ZNF467, GPATCH11, NCKAP1, NPIPA8, GPX1, KCNG1, NKAIN3, STEAP2, ZNF358, TAF9B, FAM3A, SH2B1, D2HGDH, RAB11FIP2, BORCS6, QTRT1, MST1, INF2, ERO1B, CIP2A, TWF1, RTL8C, FRAT1, CD7, NYAP1, SLITRK6, PPP6R1, SEPTIN5, NDOR1, EPHB4, SPTBN5, RLIG1, SYCP2, GLIPR1L2, A1BG, SH3GL1, GGT7, DAPK3, CCDC124, LYNX1, GGT1, CCDC102A, FLNA, KRT10, FBXO45, PKIG, H2AX, CPSF1, DCUN1D1, ERF, KLHL28, SCRN2, CUEDC2, SIX5, PIK3CB, HSPA1A, KIF26B, PANX2, LZTS1, TOR4A, USP53, TMED7, RTKN2, CEP131, MAFK, TSPAN11, ZNF670, WDR13, TBX2, MIIP, RPL36, ZNF430, MRPL4, ARHGAP23, JMJD4, NCAPH2, GRIN3B, HDGFL2, CEBPB, SVIP, HES7, SPINDOC, CAMK2N2, AGRN, EHD1, MYO16, NEK7, SLC2A13, LIN9, FOXN2, TMEM276, MLYCD, BTBD2, FGFBP3, FKRP, TAOK2, TMEM134, IKBKG, C2orf69, ADAMTS8, RIN1, TRADD, ESS2, CKB, PARPBP, ATP11C, FAIM2, SNPH, CCDC57, CBX8, TBC1D3G, SLC30A7, TPGS1, IRX5, LMTK3, SCARF2, ZNF253, SLC38A10, PCMTD1, DVL1, MROH1, RGS14, TMEM198, XRN1, RELT, SAMD14, DYNC2I2, SEPTIN9, SPDYE2B, KIF18A, GXYLT1, IL11RA, CXADR, TMEM141, UHMK1, TEDC2, SACK1H, PLA2G6, NME3, TGFB1, PPP1R9B, C8orf82, CHST12, NGF, PTOV1, KCNAB2, ADH1B, CHST7, IGSF8, C12orf57, FBXL8, PDLIM7, HACD2, CTDSPL2, SAMD11, FAAP20, MTFR2, LSM7, LENG1, CTIF, GJC2, DCBLD2, MICALL2, ISG15, PIERCE2, ZNF708, SDR39U1, TIMM13, ZNF524, PELI3, SSNA1, KIAA1586, CSNK1G2, RGPD8, HOOK2, CAPN15, PGLS, MIER3, CBX4, NCKAP5L, MMP17, ADM, MUC1, VSIR, INTS1, DDX49, BSG, ANKRD23, NCLN, ARID5A, ARHGDIA, OTUD6B, MT-ATP8, RFX1, SLC39A4, ARK2C, KIF14, AIM2, PODNL1, CST6, TMEM106B, FBXW5, GALNS, SOCS3, HMG20B, PRRT3, SLC26A1, RASA2, PTRH1, ZNF107, GNA11, LIN7C, STARD10, HLTF, ACOD1, UBE2D1, SYNGR3, SBF1, RASA4, VILL, TFEB, CCHCR1, TONSL, DEPDC4, ACSL4, CD36, TNFSF12, NAPB, EEF2, TMUB1, PRX, ZFP41, LAMA5, EDF1, MORN1, CNN2, DOT1L, PLEC, HLA-A, BCL9L, EPOP, LRRN4CL, SERPINH1, COL7A1, OBSCN, P4HTM, COL5A3, CNOT6, RIMBP3B, CD320, SAC3D1, CHPF, KATNBL1, SLC25A36, ODAD4, ASS1, FAM135A, CCN5, GUK1, REPIN1, FANCM, PRR14, MRC2, SHF, NUPR1, POLD4, SERPINB7, TMEM102, DPY19L4, KIFC2, APC2, FDX2, MARCHF1, DNAAF3, ABI3, NUCB1, COMTD1, ATAD3A, CLU, DPYSL4, SULF2, ORC5, SAMD10, TBC1D10A, TFAP4, MRPL28, TCEA2, TSR3, PTPN22, PALM, RRBP1, CGREF1, SGO2, BST2, SSR4, SLC25A6, PCSK1N, INKA1, SOX12, DNAJB14, TEAD4, FLT4, MYPOP, ZNF469, CAPN1, SPOPL, POPDC3, DNAJC25-GNG10, LPAR3, NAGLU, NCOR2, ESM1, CTU1, LMF1, SPSB3, JDP2, GTF2F1, PPFIA3, OCEL1, NFIX, LDHD, PANK3, TMX3, MMP24OS, ZNF444, ADGRB2, DACT3, ZNF730, MYO15B, C3, AJM1, KDM4B, ZNF581, AQP3, ZFYVE28, KIF7, SCAMP4, EPS8L1, CELSR3, DLX2, MALSU1, IDUA, KCNJ12, MTCL1, PLIN3, PTMS, CRELD2, UBALD1, CHORDC1, MRGPRF, ZNF680, TNFRSF14, MCTP1, ZNF837, IER5L, TMEM132A, TIGD5, HLA-C, TUBB2B, H1-4, FKBP10, ANKRD12, SUCNR1, ZNF319, FOXP4, DAGLA, RALGPS2, TMEM86B, BTBD8, PKIA, NDUFB7, ADAMTS14, DYNLT3, ZNHIT2, ZNF443, METRN, SPIRE2, SAMD9, ATAD3B, CORO1B, FGD1, GCAT, UBA6, TSPOAP1, TNPO1, FLRT3, RAB11FIP3, OPLAH, EVA1B, KANSL1L, VWA7, RASSF7, ZSWIM9, ADAMTSL4, VMAC, SYDE1, SPOUT1, KIAA2013, HOMER3, ZNF579, NEURL1, IRF7, ADAP1, SPTBN2, ZNF580, PRKAR1B, LCAT, KATNAL1, NMB, MXD4, SPNS1, LRRC4B, ELN, ZNF205, PNPLA2, LIAT1, SLC75A1, OAZ1, KIF20B, HAGHL, SSC5D, MKNK2, METRNL, MAPK8IP3, HNRNPA1L2, BARX1, MEGF8, ACAP3, SDK1, NUDT4B, C2orf81, BRCA2, ABHD5, PLEKHA6, TRAPPC6A, ZNF703, SESTD1, MEF2B, ZBTB41, NHERF2, HSPBP1, FAM53A, ST6GALNAC6, NCBP2AS2, CACTIN, SLC25A40, JMJD7, NAT14, TXNDC16, DHFR, SCAMP1, TMEM244, SIM2, MRPS12, PIP5K1C, SDF2L1, BLVRB, RADIL, RHBDD3, ADAMTS13, ZNF100, RAPGEF6, NGFR, MOSPD2, C1GALT1, CDKN2A, RFK, THEM6, FUOM, LZTS2, AP1S2, TECPR1, ZNF493, DDRGK1, MIB2, DEAF1, HCFC1R1, PPP1R13L, KMT5C, TSC22D4, RAVER1, PCSK9, RBM42, PWWP2B, HSPB1, MAGED4, CELF6, TAMALIN, CASTOR1, ZNF678, RGPD3, NR4A1, C1QL1, FAM89B, TAF1C, SULT1B1, MZT2A, MICOS13, SIPA1L3, STUB1, UBXN11, OGFOD2, PAK4, AP5Z1, OLFM2, SPPL2B, PCOLCE, GOLT1B, C1orf167, CD248, ZFYVE16, H2AJ, MZT2B, EXOC5, ZNF43, STEAP1, IL4I1, RAB3IL1, PGM2L1, FIRRM, VPS28, RABEP2, APBA3, PKP3, ZNF628, TMTC3, MAP3K10, TMEM160, SPATC1L, AMIGO3, SLC22A17, ASPSCR1, P2RY11, BOP1, E4F1, TNIP2, FAR1, TMEM161B, EGFL7, PSMB10, RNH1, IGFBP2, MTMR7, SC5D, GLIS1, TRAPPC6B, ATP5F1D, SLC4A2, ECI1, POLRMT, TBC1D10B, N4BP3, AGPAT2, GPHRA, MIGA2, CSPG4, FZD9, LRCH2, SPATA2L, WHRN, GIN1, FLYWCH2, DUS3L, ZNF414, PCDHGC4, SFT2D3, EEF1D, LRRC45, BMPR1B, GABRA2, SSBP4, ZNF85, SGSH, GRAMD1A, NAGPA, COL18A1, ZGPAT, UBXN6, EPN1, PTP4A1, CASR, EFHD2, PKN1, ZNF148, RELB, CHIC1, TMED5, GATA2, TP53I13, ARL5A, FES, CCDC8, TSPO, TMEM161A, GPR153, ZC3H12C, MRM1, ZNF257, KIAA1614, TENT5B, CDK3, ACBD4, STRA6, DEF6, WASHC4, CEP170B, RELL2, SLC4A4, CACFD1, WTIP, DND1, EXOSC4, RRAS, ARHGAP33, ALS2CL, MICU3, GALNT16, BRSK1, INO80E, CRTC1, MACROD1, CARD10, TTK, LMOD1, HELZ2, ZNF517, ZNF675, EGR1, RCN3, ETFRF1, MVP, ZFPM1, ZDHHC17, ATOH8, CIMAP1B, CDT1, FANCB, TRMT61A, COL1A1, HS6ST1, KIF26A, FAM174C, ICAM5, PUSL1, CCDC40, RXFP1, KNL1, NUDT18, RNF208, NUDT16L1, PPP1R26, ENPP4, EIF3CL, LYPLA1, UBE2W, ZNF362, C5orf34, DGCR6L, CASD1, RABL6, SMC5, CES4A, ZNF681, SLX1B, COL26A1, ZNF770, U2AF2, PNPLA6, TYK2, CRABP2, ELOB, TAGLN, SDHAF1, NPEPL1, HSPB7, SLC25A45, EPHB6, PIGA, EHF, GLS, YIF1B, PPP2R3B, CRIP2, CACNA2D1, BRAT1, FBXL3, RRAD, NOP53, ABHD8, SH3TC1, ARL6, INAFM1, C1orf122, ABCA2, NACAD, HR, CDC34, PIDD1, ARPP19, CILP2, ZNF138, ZFTRAF1, IFITM1, BAD, ZNF213, MSI1, SHANK3, CCR10, WDR90, NOSTRIN, BBLN, VWA1, PHLDB3, VAMP4, TRIP6, DNLZ, TMC6, AURKAIP1, CTU2, PARP15, NOL12, TPM2, CLASRP, ROBO3, WDR18, PLAC8L1, DEPDC1, GGA1, SLC27A3, TNFRSF6B, ALKBH7, TEDC1, TFPT, VASN, FAM43A, ZNF598, SLC4A7, IRF2BP1, ADAMTS10, ZC3H11D, DUS4L-BCAP29, PPL, SMIM13, SCAF1, ALG6, RGPD4, B4GALT7, ZDHHC21, SEZ6L2, SH3BP1, ZBTB7A, ZNF503, NUDT22, CHTF18, UBXN2B, SIPA1, ARHGEF17, REEP2, RESF1, POT1, CYBA, CHLSN, EMC10, MAP7D1, MMS22L, RPL13, TAOK1, DRAP1, SGSM3, PRR12, KYAT1, CHCHD6, SNX16, ANK1, PLEKHG4, CLIP2, PC, ARL14EPL, ADAMTS2, CTDSP1, TSPAN4, ARFGAP1, PDLIM4, CCDC68, MNT, MTMR6, ATP13A1, PPAN-P2RY11, ZNF513, SLC2A4RG, SDSL, PYCR1, MGMT, MCRIP1, NT5C3A, GJD3, ZNF668, RTN2, CLUH, SLC67A1, CPLANE2, PHLDA2, KAZALD1, TM4SF18, NBEAL1, FAM76B, HES4, RFXANK, INSYN1, ISLR, STRN, GAS6, TK1, ALG10B, SNED1, PTCD1, ST6GALNAC5, STMN3, ZNF428, ZNF480, CD74, IGFBP6, TBC1D3D, PHETA1, JUN, LHFPL5, SSH3, OSGIN2, GPR137C, SH2B2, FXYD1, LONP1, MAMDC4, EIF5A2, MDK, MAPK8IP1, TNRC18, CAND2, EEF1A2, BCAM, AVPI1, GRIK5, CAVIN3, NAIP, RAB27B, ADAMTS15, PIM3, FBRSL1, TBC1D19, RAMP1, GNB1L, EVL, MSLN, FSCN1, PLCXD3, MATR3, CASP8AP2, PLA2G4B, KRT7, TLNRD1, TRIM47, PIK3R2, OLFML2A, SAMTOR, PRR7, CCDC24, GALK1, PPDPF, PSME4, ZNF771, PUS1, GAS2L1, KNDC1, SBNO2, NPAS1, ARHGEF19, BOC, CASKIN2, FCGRT, ZNF654, DBF4, RB1, FAHD2B, LRTOMT, TRMT13, ZNF575, HSD11B1L, TELO2, KRAS, C18orf54, MPG, TNXB, MEX3D, DAPK2, HHIPL1, ENKD1, GPX4, ZC3H12A, CROCC, NICOL1, IL6ST, CTXN1, MT-ND4L, ASPM, CSE1L, TMEM47, CORO7, TNFRSF8, MZT1, MMP3, MAP2K7, FAM234A, MAP6D1, TRDMT1, SCNN1D, SLX9, MSX1, MPST, TFPI, ZNF724, SORBS3, APBA2, SLC45A1, ADIRF, TGM1, RBPJ, MEGF6, GSAP, C16orf95, MESP1, COL8A2, PKD1, PLCD1, HDAC10, KCTD17, SLX1A, CDC42EP1, RMI1, GALNT18, DNA2, PPP1R3F, NEDD1, DMPK, TLE2, LRRC40, OR6C74, TRMT2A, MORC3, RPS28, NHLRC4, ANTKMT, HSPA1B, PKN3, CDRT4, MMP16, A4GALT, NT5C, SLC33A2, ZNF593, EMILIN2, SKA3, PHLDA3, NTN1, GK, CCDC9, GULP1, MEIS3, LCORL, CBARP, HSPB6, MAP2K2, RPS6KA6, RGS17, TMEM259, IL12RB1, AK1, KDM6B, TMEM201, ETNK1, ZNF714, PIANP, GNPTG, GNA13, RGMA, SKIL, PCSK4, POLD1, C1QL3, ZNF254, NAGS, ZNF324B, TSLIG3C, EMC6, VPS9D1, GDF1, MCMDC2, ARVCF, MAP3K11, GPRC5C, ARHGEF5, ZNF93, CPTP, PRAF2, ZNF446, HIC1, ADCY8, NPHP4, DPM3, RBM14-RBM4, BBC3, GEN1, MINDY2, SIRT1, TTLL7, RB1CC1, PYROXD2, ROM1, PCGF5, HIP1R, DHX37, TAF1D, CC2D1A, POLE2, SLC19A2, PYROXD1, B9D2, SECTM1, BNIP2, MGAT1, CIAO3, LTN1, MPND, CENPB, ZNF492, ZNF518A, PEX39, SLC43A2, BCKDHA, WDR81, ZNF865, CLPP, THAP2, LRRC8C, RABAC1, EIF3G, SPHK2, ZACN, ZNHIT1, PNKP, PRRX2, ALX4, WNT7B, POLR2J, INO80B, COL4A2, PACSIN3, LIG1, CNTN6, NIBAN2, G2E3, NXN, MMD, YJU2B, ALDH3B1, DOHH, ATP2A3, MYL9, C16orf86, CEP85L, SEMA3B, ZNF324, COL6A1, FAU, MFAP4, RNF126, ID3, CXCL5, LMNA, MVD, YJU2, CA11, GPR180, ZNF267, PHPT1, THAP3, TM4SF1, MTLN, ISYNA1, KCNAB3, AHDC1, PKN2, ARL2, ADA, NR0B1, FBXO46, RAB11B, PRLR, EPHB3, POP7, TWIST1, NOG, ALDH4A1, UBTD1, SUZ12, RECQL4, MDGA1, MAP1S, EBF4, TCIRG1, COL6A2, PER1, VPS51, NDUFA11, GPER1, CNOT12, DMWD, MMP13, NPTX2, CRLF1, SLC38A2, PFKL, C1QTNF1, FKBP8, SLC25A22, LOXL2, JKAMP, LRRC58, HCN2, EPS8L2, ZC3H7B, LMF2, FBXL16, SELENOM, TRAPPC5, SASS6, L1CAM, YOD1, PTBP3, HLA-F, CCDC12, ITGA11, FUT2, PRKCSH, SULT1A3, NACC1, PEX11G, PLAC9, DCK, ZNF219, BMP1, KLF2, ITGA6, MSMO1, ZNF117, JUND, SHISA9, C9orf72, IFNAR2-IL10RB, FOXD1, FBF1, LRWD1, YPEL3, ARHGEF18, GPC2, TNNT1, SMARCD3, KIF17, ABHD17A, JMJD8, BATF3, PYCR3, PTAR1, LRFN4, ID1, ANGPT2, FBRS, ALDH3A1, MIDN, COPS2, MAGEL2, RILP, C1QTNF5, CTSD, ERFE, DPP7, NAB2, PHIP, SACS, CCDC167, ZBTB33, PRSS53, FSIP2, PRRT1, FBXW9, ZNF688, GGN, DUSP8, TRPA1, TEN1, BGN, PSD, EGLN2, ZGRF1, DOK1, PIGB, PKMYT1, SLC25A29, ESRRA, VTN, ZC3H3, EOGT, ZNF280C, SAMD1, C11orf96, ARHGAP45, C21orf91, TSNARE1, NFKBIB, JMJD1C, NAPRT, UBLCP1, MIF, ADGRA2, HMMR, TMCC2, PARP10, SIRT6, FMC1, VPS13A, NDC1, NSMF, SHARPIN, BICRA, RAI1, RPS19, PLD3, MOSPD3, NLGN3, P3H3, MAN1C1, C1orf159, SCN4B, PLS1, IER2, PIN1, COL5A1, PLXNB1, ZNF280D, G6PD, TGFB1I1, USP12, NOSIP, OXLD1, ITGA2, ASPHD1, CORO1A, SERTAD1, RPUSD1, DBN1, PCDHB2, CDC42EP5, TBC1D2, FSD1L, PODN, SYT14, CASZ1, SART1, CEBPD, SOD3, TENM2, ACADS, COL16A1, NTNG2, MC1R, MGRN1, FDXR, ATG2A, LIME1, FGF2, MYL5, HDAC7, PITPNM1, TUSC1, MVB12A, CENPE, RASA4B, IRF3, NUBP2, ELFN1, AKT1S1, LIMD2, ARL8B, ZNF644, MAGED4B, ZNF787, CTDP1, PLEKHH3, ALPL, ST8SIA4, PLCD3, PPP1R37, SLC16A7, STAG2, B4GALNT4, CAVIN1, TBKBP1, STARD4, H2BC12, RPS6KA4, FBXL4, GDF5, CORO6, LYSMD3, XPO4, SOCS1, ZFP36, GIPC1, AMN1, PLXNB2, PACS2, CHMP6, AQP1, CYTH2, DMTN, PLTP, DES, PLXND1, MIS18BP1, PCBP4, MRPL53, ABCC6, CPZ, LTBP3, NFAT5, MAP3K14, FADD, RNASEH2C, P3H4, RPL18A, VSTM2L, LENG9, GPM6B, REEP3, MROH6, DNAJB9, CYS1, TAPBPL, MSC, ROGDI, PLEKHA7, NDUFS8, ZDHHC2, EEA1, HSPG2, ARHGAP39, TFPI2, HAPLN3, TSSC4, PRKACB, KRABD3, MRPL41, NAA30, MBD3, MOB4, SPACA6, MANEA, ZNF385A, TUBB2A, ATAD5, NFKB2, COPE, FOXF2, AGL, LRCH4, SYN3, LRP1, SYNPO, PDF, ADAMTS7, LZTS3, MGAT5B, SF3A2, CREBRF, PGGHG, ARHGEF10L, UTP15, NDUFA13, PHF6, DDI2, NTN3, YDJC, DCPH1, EME2, TMEM156, RIMOC1, TTYH3, CDK18, HTRA3, ARSA, F10, AEBP1, VPS37D, HSPE1-MOB4, FAM199X, CIC, GRIP2, DNPH1, ARMC5, SP140, COQ8B, LRRC75B, SCRIB, SLC27A1, UNC93B1, FAM131C, YIPF2, RICTOR, GPSM1, STK26, OSBPL8, TMEM121, DCP2, NDUFS7, C19orf25, BCAR1, PRR5, SDF4, SLC4A3, SLC10A3, CFAP410, C12orf56, JPH2, MOB1B, SCN2B, DDAH2, ZNF512B, LRFN1, AMDHD2, RPP21, TMEM71, INPP5E, RARA, DDIT4L, KPNA5, SHOC2, ADGRL4, RITA1, RIMBP3, DDIAS, SCAND1, CCDC61, RBCK1, TNK2, TGDS, PPP1R35, ENDOG, ZNF292, PHOSPHO1, ALDH16A1, TPRN, RAB40C, METTL26, DGKQ, STAM2, POLR2E, TMEM204, FNDC10, TGFBR3L, JAK3, FARSA, SORCS2, SOX15, ANKRD26, TRPM4, PAPOLG, BCL3, CITED4, KLF16, RASSF8, CREB3L1, KPNA3, CYSLTR1, ZNF768, SLC6A20, TMED6, RIF1, NXT2, PBXIP1, RPS15, CACNG4, MIER1, CCDC106, WIZ, FLYWCH1, ANAPC2, CSDC2, RPL29, STYX, EFCAB7, RNPEPL1, SGSM2, CAPN10, STK11, SPEG, MAP1LC3A, FEM1A, ATP13A3, ELMO3, RALGAPA1, PPP1R12C, NELFA, RUVBL2, COL1A2, WDR83, NECAB1, LTBP4, MAP3K6, SELENOI, MLLT1, TMEM68, MRPS26, WDR24, PLEKHG5, TSPAN10, ZNF92, FAM171A2, LMBRD2, MUC13, MTHFD2L, FOXD2, LENG8, IER5, CERCAM, PLEKHA4, RO60, REXO1, EFNB1, PLEKHF1, ABCD1, COL4A1
